Paper: PMC12075488
Source: Rummagene, which extracts columns of genes from supplementary tables. Genes are given as human symbols even where the study used another organism, and not in the table's order.

Column: 41598_2025_94994_MOESM1_ESM.docx-0-No
Genes (11): SERPINB5 EN1 EN2 PI3 GATD3 SERPINB1 SERPINA1 USH2A NR2C2 ESS2 SERPINA4
